Paper: PMC6537185
Gene lists read by software from the paper's tables and supplementary files (Rummagene). Names were converted to human gene symbols, whatever the organism studied; row order is not kept.

Column: 13073_2019_644_MOESM1_ESM.docx-3-5_Gene
Caption: genes associated with pediatric hematological malignancies, 237 genes associated with pediatric solid tumors, and **1**  Table S1. Genes included in different panels. Table S2. Extraction methods used for the study. Table S3. Analytic performance on HapMap sample NA12878 for all known SNVs and indels in the ROI. Table S4. All known SNVs/indels and CNVs detected in the clinical samples used for validation. Table S5. Dilution studies for SNV/indel detection limit. Table S6. Reproducibility of the NGS Panels. Table S7. Novel/rarely reported fusions identified in 389 pediatric tumors. (DOCX 42 kb)
Genes (12): EWSR1 FUS ST13 KANK1 TFG RBPMS KAT6A PLAGL1 FGFR2 MTAP HMGA2 WFS1

Column: 13073_2019_644_MOESM1_ESM.docx-3-3_Gene
Genes (9): PLAG1 CREB3L3 NTRK3 WIF1 FOXO1 NCOA2 ROS1 BRAF INA

Column: 13073_2019_644_MOESM3_ESM.xlsx-Table_S8-Gene
Caption: prognostic, and/or therapeutic benefit from comprehensive genomic testing (Fig. 6a, Table 1, Additional file **3**)  Table S8. Tier 1–3 variants detected in all cases with clinical utility scoring. Table S9. Twelve subjects that received a change to diagnosis as a result of genomic testing. (XLSX 352 kb)
Genes (254): PPP2R1A FGF4 KDM5C BARD1 PIK3R2 NTRK2 FUBP1 SF3A1 EPHA5 PHOX2B SDHD ARID2 MEN1 GATA1 CDC73 H3C2 ERBB4 SUFU AXL EZH2 TERT PDGFRA ZRSR2 ERG KRAS BLM AKT1 EP300 BCOR BCORL1 PHF6 TSHR PTCH1 IRF4 FANCA USP7 RPL10 ATM MRE11 GSK3B FGFR4 DAXX APC KEAP1 TP63 PRKAR1A IKZF1 PIK3R1 MYCN FGF19 TPMT BCL2 B2M PRPF40B AMER1 ALK CREBBP AKT3 KDR TLX3 FLT4 ETS1 BRD4 MEF2B CD274 ERBB3 RICTOR CTNNB1 U2AF1 IGF1R IKZF3 NOTCH1 PBRM1 KDM6A TOP1 JAK3 NFE2L2 XPO1 DICER1 ESR1 CCND2 KDM5A CSF1R MSH6 SDHA CCND3 CDK12 AR IDH1 BRCA1 ARID1B BAP1 DOT1L PIK3CA CHEK1 CRKL PDGFRB CDK8 NTRK3 BRCA2 JAK2 CRLF2 RAF1 KMT2A MAP2K4 MCL1 ROS1 NPM1 FGFR1 CDH1 NF1 FGF3 HGF TET2 GNAS SETBP1 CIC RET ATRX DNMT3A SRSF2 EPHB1 TNFRSF14 MYC SF1 MED12 TCF3 GRIN2A FBXW7 SDHC SETD2 PTEN INPP4B H3-3A HRAS FGFR2 H1-2 RPTOR FLT3 NRAS NTRK1 FOXL2 SMARCB1 LYL1 RELN ACVR1 SMARCA4 MYB SOCS1 MAPK1 FANCC VHL CDKN2B MITF MAP3K1 ETV6 NF2 EGFR TSC1 ATR GNAQ KIT JUN CCND1 FOXP1 KMT2C MYOD1 PPM1D PDCD1 HNF1A SH2B3 CSF3R NOTCH2 BCL6 CDK4 CTCF SPEN DNM2 RARA EED PTPN11 MTOR MAP2K2 RB1 NSD2 TSC2 FLT1 TENT5C TGFBR2 MUTYH BRIP1 NKX2-1 CHEK2 BRAF MDM2 IDH2 WT1 USH2A MPL MET PIK3CG EPOR UBA2 TNFAIP3 KMT2D JMJD1C PIM1 CEBPA LEF1 MAP2K1 JAK1 ARID1A SMO FGFR3 IL7R IKBKE STK11 BCL11B FLCN AXIN1 CARD11 RTEL1 CDKN1B MSH2 MYD88 RUNX1 PRDM1 EPHA3 ABL1 MLH1 TP53 ARAF CBL ASXL1 RNF43 GATA2 DDX41 STAG2 CDKN2A GATA3 SF3B1 PAX5 TLX1 SUZ12 ERBB2 EBF1 CCNE1 NUDT15 AURKA RAD50 NT5C2 IRS2 DDR2 PALB2
